Source: Rummagene, which extracts columns of genes from supplementary tables. Genes are given as human symbols even where the study used another organism, and not in the table's order.

Genes (2396): A1CF A2M AASS ABCA13 ABCA7 ABCA8 ABCA9 ABCB11 ABCB4 ABCC1 ABCC2 ABCC3 ABCC6 ABCC9 ABCG2 ABHD1 ABHD17A ABHD17B ABHD18 ABI3 ACADVL ACBD3 ACHE ACLY ACO2 ACSL3 ACSL5 ACSM2B ACSM5 ACTC1 ACTMAP ACTR3C ACVR1B ACVR2A ADAM21 ADAM30 ADAM32 ADAM33 ADAMTS12 ADAMTS13 ADAMTS16 ADAMTS18 ADAMTS20 ADAMTSL1 ADCK5 ADCY10 ADCY3 ADCY8 ADGRA1 ADGRD2 ADGRE2 ADGRF3 ADGRG2 ADGRG3 ADGRV1 ADH6 AFDN AFF4 AGAP2 AGAP6 AGFG1 AGO3 AGTR2 AHCYL1 AHNAK AHNAK2 AIFM3 AK3 AKAP11 AKAP13 AKNA AKR7L ALB ALDH16A1 ALDH3A1 ALMS1 ALOX12B ALPK3 ALPP AMBP AMBRA1 AMMECR1L AMPD1 AMY2A ANAPC1 ANGEL1 ANGEL2 ANGPT1 ANK1 ANK2 ANK3 ANKFY1 ANKHD1 ANKK1 ANKMY1 ANKRD12 ANKRD13C ANKRD17 ANKRD30A ANKRD30BL ANKRD33 ANKRD34A ANKRD36 ANKRD36C ANKRD42 ANKRD45 ANKRD62 ANKS1A ANXA6 AOX1 AP2S1 AP3S2 APAF1 APBB3 APC APMAP APOA4 APOB APOBEC4 APOL2 APP APPL1 AR ARAF AREL1 ARFGAP2 ARHGAP28 ARHGAP29 ARHGAP36 ARHGAP45 ARHGAP6 ARHGEF2 ARHGEF38 ARHGEF4 ARID1A ARID1B ARID4B ARID5A ARL8A ARMC5 ARMC6 ARMC9 ARSD ARSF ARSL ART5 ASB2 ASB7 ASCC1 ASCC2 ASCC3 ASH1L ASH2L ASIC4 ASPM ASPRV1 ASXL3 ATAD2 ATAD2B ATAD3A ATAD3C ATAD5 ATE1 ATF4 ATF5 ATF6B ATF7IP ATG2A ATM ATN1 ATP11C ATP13A2 ATP13A3 ATP1A3 ATP2B1 ATP5MC2 ATP5PO ATP6V1G1 ATP7B ATP8B1 ATP8B3 ATP9A ATP9B ATR ATXN1L ATXN7L3B AXIN2 B2M B3GNT2 B3GNT6 B4GALNT3 B9D1 BAD BAIAP3 BAP1 BBS7 BCAN BCAP29 BCHE BCL3 BCL9 BCLAF1 BCO2 BCOR BCORL1 BEND7 BEST2 BFSP1 BICRA BID BIN1 BIRC2 BIRC3 BIRC6 BLK BLM BLOC1S3 BLTP1 BLTP2 BMP15 BMP2 BMP4 BMP5 BMP6 BMP7 BMS1 BNC2 BOC BOD1L1 BRAF BRCA2 BRD10 BRD2 BRD7 BRD9 BRDT BRF1 BRINP3 BRWD1 BRWD3 BTBD8 BTG3 BTN3A1 BTNL9 BUD23 C10orf62 C11orf52 C12orf43 C16orf78 C16orf86 C18orf54 C18orf63 C1QBP C1QTNF9 C1S C1orf174 C1orf94 C2 C2CD2L C2CD4C C3 C4orf50 C6orf132 C8B C8orf33 C8orf34 C9orf152 C9orf50 C9orf85 CA6 CABIN1 CACFD1 CACNA1E CACNA1F CACNA1G CACNA1I CACNG2 CACNG5 CAD CADM2 CADM4 CALCB CALCR CALD1 CALHM3 CALN1 CAMK2D CAMSAP1 CAMSAP3 CAMTA1 CAND1 CAP1 CAPN1 CAPN12 CAPN13 CAPN9 CAPRIN1 CARD10 CARD11 CARD6 CARMIL3 CARNS1 CASD1 CASK CASKIN1 CATSPER3 CATSPERB CBARP CCBE1 CCDC154 CCDC170 CCDC178 CCDC191 CCDC200 CCDC57 CCDC61 CCDC74A CCDC83 CCDC88C CCDC9B CCK CCNA2 CCNB3 CCNT2 CCT4 CCT8L2 CD177 CD72 CD81 CD93 CD96 CDAN1 CDC14A CDC20B CDC37L1 CDC42BPB CDC42BPG CDC42EP1 CDH12 CDH13 CDH17 CDH2 CDH20 CDH23 CDH26 CDH5 CDH7 CDHR2 CDIPT CDK12 CDK2 CDKN2A CDR2L CDX4 CEACAM20 CEACAM5 CELF3 CELF4 CEMIP CEMIP2 CENPB CENPE CENPI CENPU CEP126 CEP152 CEP162 CEP250 CEP290 CEP350 CEP43 CEP68 CEP95 CFAP54 CFAP58 CFHR5 CGGBP1 CHADL CHAF1A CHAMP1 CHD1 CHD2 CHD7 CHD9 CHEK2 CHI3L1 CHIA CHL1 CHMP1A CHRM2 CHRM3 CHRNA5 CHRNB1 CHTF18 CIDEB CKS1B CLCC1 CLCN4 CLCN5 CLCN6 CLCNKB CLDN7 CLEC14A CLHC1 CLIP4 CLSTN1 CMA1 CMBL CMTR1 CNBD2 CNKSR2 CNN3 CNOT1 CNTLN CNTN2 CNTN6 CNTNAP2 CNTNAP3 CNTNAP5 CNTRL CNTROB COG7 COG8 COL20A1 COL22A1 COL24A1 COL26A1 COL28A1 COL4A3 COL4A5 COL5A1 COL6A1 COL6A3 COL6A6 COL7A1 COL8A2 COL9A1 COPA CP CPD CPLX4 CPNE4 CPNE9 CPSF1 CR1 CR2 CRACDL CRAT CREB3L1 CREB3L4 CREM CRIM1 CRTAM CRYBG3 CRYGA CSDC2 CSE1L CSF1 CSF1R CSHL1 CSMD1 CSMD2 CSMD3 CSNK1A1L CSPG4 CTC1 CTCF CTCFL CTIF CTNNA2 CTNND1 CTR9 CTSB CTSD CTSW CTTNBP2NL CUBN CUZD1 CWF19L2 CWH43 CYBB CYC1 CYFIP1 CYP20A1 CYP2A13 CYP2D6 CYP2F1 CYP2S1 CYP3A43 CYP3A5 CYP4F22 CYP4F3 CYSLTR1 DAPK1 DARS1 DAXX DAZAP1 DAZL DBNDD2 DCAF1 DCAF4L2 DCAF7 DCHS1 DCT DCUN1D3 DDB2 DDI2 DDX11 DDX19A DDX52 DDX55 DDX59 DENND1A DENND2B DENND4B DENND4C DGAT1 DGKA DGKB DGKI DGKK DGLUCY DHH DHTKD1 DHX37 DHX40 DHX9 DIAPH3 DICER1 DIDO1 DIP2C DISP1 DKKL1 DLAT DLG5 DLGAP2 DLGAP3 DLK1 DLL1 DMAC2L DMD DMXL1 DMXL2 DNA2 DNAAF10 DNAAF11 DNAAF2 DNAAF3 DNAAF8 DNAH11 DNAH17 DNAH2 DNAH5 DNAH6 DNAH7 DNAH8 DNAI1 DNAJA3 DNAJB13 DNAJB6 DNAJB8 DNAJC11 DNAJC14 DNAJC16 DNAJC9 DNASE1L1 DNASE1L2 DNASE1L3 DNM2 DOCK10 DOCK2 DOCK7 DOCK9 DOK4 DPF3 DPH2 DPP3 DPY19L3 DPYSL4 DRAM2 DRC3 DRC7 DRC8 DRD1 DRD5 DRG2 DRGX DSC1 DSCAM DSCAML1 DSTYK DTX1 DVL2 DXO DYNC2I1 DYRK4 DZIP3 EAPP ECI2 ECM2 ECPAS EDEM2 EEF1A1 EEF1D EEF2K EEFSEC EFCAB5 EFCAB6 EGFR EGR4 EHMT2 EIF1AD EIF3H EIF4E2 EIF4ENIF1 EIF4G1 ELAPOR2 ELAVL1 ELF3 ELF4 ELK1 ELL2 ELMOD1 ELN ELP5 EMC4 EMILIN2 EML5 EML6 ENC1 ENGASE ENOX1 EP300 EP400 EPB41L4A EPB41L5 EPC1 EPG5 EPHA2 EPHA7 EPHA8 EPRS1 ERBB2 ERBB4 ERCC2 ERLEC1 ERMARD ERN1 ESPN ESX1 ESYT1 ESYT2 ETS1 ETV5 EVPL EXD1 EXD3 EXOC1 EXOC3 EXTL3 EYS EZH2 EZR F12 F13A1 F2RL1 F8 F9 FAAP100 FADS1 FAH FAM111B FAM135A FAM169A FAM184A FAM209A FAM234A FAM47C FAM50B FARP2 FARS2 FAT1 FAT2 FAT3 FAXDC2 FBL FBN2 FBN3 FBP1 FBRS FBRSL1 FBXO24 FBXO28 FBXO5 FBXO6 FCHO2 FEN1 FER1L6 FERMT1 FEZ1 FFAR3 FGF16 FGFR2 FGFRL1 FHOD3 FILIP1L FIP1L1 FKBP8 FKRP FLG FLII FLNA FLT3 FMN1 FMN2 FMNL1 FNBP4 FNDC3A FOXA2 FOXK1 FOXP2 FOXRED1 FPR1 FRAS1 FRMPD3 FRY FSCN1 FSHB FSIP2 FST FSTL4 FSTL5 FUS FUZ FZD8 GAB2 GABRA4 GABRB3 GAGE12J GALNT12 GALNT14 GALNT5 GALNT9 GARIN1A GARIN3 GARIN5B GARNL3 GATAD1 GATAD2A GBA3 GBF1 GBP1 GBP4 GC GCN1 GCNT1 GCNT2 GDI1 GDPD4 GFM1 GGCX GGH GHDC GIGYF2 GIMAP2 GIMAP8 GIPC3 GJA10 GLG1 GLIS3 GLRA2 GMFG GMPR GNA12 GNA15 GNAS GOLGA6B GON4L GPATCH1 GPATCH2 GPBP1 GPD2 GPN2 GPR149 GPR155 GPR17 GPR179 GPR21 GPR31 GPR37L1 GPR85 GPS2 GPX1 GPX2 GRB14 GRB2 GREM1 GRIK2 GRIK5 GRIN2A GRK2 GRK4 GRM3 GRM5 GSDMA GSDMD GSTK1 GTF2I GTF2IRD1 GTPBP4 GUCY2F GUSB GXYLT1 GYG2 GZF1 H2AC13 H2BC26 H2BW2 H3C8 HAAO HADHB HAGHL HAMP HAPLN3 HAS1 HAS2 HAUS4 HAUS6 HBS1L HCN1 HCN2 HDAC4 HDAC5 HDAC6 HDAC9 HDC HDGF HDX HEATR6 HECW2 HEG1 HELQ HEPH HERC2 HERC4 HHLA2 HIPK4 HIRA HK2 HLA-A HLA-DMA HLA-DOA HLA-DRA HLA-F HMGB3 HMGCL HMGCS2 HNRNPA1L3 HNRNPA2B1 HNRNPF HNRNPK HNRNPM HNRNPU HNRNPUL1 HNRNPUL2 HOATZ HOOK1 HOPX HOXA6 HOXB3 HOXD4 HPSE2 HRCT1 HRH1 HRH3 HRNR HROB HS3ST1 HSCB HSD17B14 HSF1 HSF5 HSP90AB1 HSPA12B HSPA13 HSPA8 HSPBAP1 HTATSF1 HTN1 HTR5A HTRA4 HTT HUWE1 HYAL3 HYCC2 HYDIN IARS1 IBSP ICA1 ICAM1 ICE1 IDE IDH1 IDH2 IFIT5 IFITM3 IFNL3 IFRD1 IFT52 IGF2BP2 IGF2R IGSF9B IKZF5 IL10RA IL12B IL17C IL32 IL33 IL38 IMP3 IMPA1 IMPG2 INHBA INPP5D INPP5F INPPL1 INTS10 INTS2 INTS7 INTS8 IPO11 IPO13 IPO5 IPPK IQCN IQGAP2 IQSEC3 IRAG1 IRAK2 IRF2BPL IRF6 IRS1 ISCA1 ISL2 ISLR2 ISX ISY1-RAB43 ITGB4 ITGB6 ITIH1 ITK ITPKB ITPR1 ITPR2 ITPR3 ITPRIP IVL IZUMO2 JAG2 JAKMIP2 JCAD JCHAIN JMJD1C JMJD4 KANK1 KATNAL2 KBTBD4 KBTBD8 KCNAB2 KCNB2 KCNC2 KCNF1 KCNG1 KCNH2 KCNH8 KCNIP2 KCNIP4 KCNJ5 KCNK13 KCNK17 KCNK4 KCNMA1 KCNMB2 KCNQ3 KCNT2 KCNU1 KCNV2 KCP KCTD7 KDM3A KDM4C KDM6B KDR KEAP1 KHK KHNYN KIAA0319L KIAA0825 KIAA1586 KIF14 KIF19 KIF1B KIF4B KIF6 KIF7 KIRREL2 KLHL11 KLHL14 KLHL20 KLHL25 KLHL29 KLK5 KMO KMT2A KMT2C KMT2E KPNA3 KPNA7 KRABD5 KRAS KRCC1 KREMEN2 KRT1 KRT10 KRT3 KRT8 KRT85 KRTAP10-6 KRTAP12-2 KRTAP27-1 KRTAP4-11 KRTAP4-7 KRTAP5-4 KTI12 KTN1 KYNU L1TD1 LAIR2 LAMA1 LAMA3 LAMA4 LAMA5 LAMB3 LAP3 LARP1 LARP1B LARP4 LARS2 LASP1 LAX1 LBR LCE2B LCN12 LDLR LDLRAD1 LEF1 LEO1 LIAS LILRB1 LIM2 LIMCH1 LIMD1 LIPA LIX1L LMBR1 LMLN LMNA LNP1 LNPK LNX2 LONP2 LOXL2 LPIN2 LPP LRCH2 LRFN4 LRIT3 LRP1 LRP12 LRP1B LRP2 LRP6 LRP8 LRRC15 LRRC3 LRRC52 LRRC55 LRRC63 LRRC7 LRRC71 LRRC8B LRRCC1 LRRTM3 LRRTM4 LRTM3 LTBP2 LTN1 LYSMD4 MACF1 MACROD2 MAEL MAGEA1 MAGEB10 MAGEC1 MAGED1 MAGEE1 MAGEH1 MAGEL2 MAMDC4 MAN1A2 MAOB MAP1A MAP1B MAP2K1 MAP3K1 MAP3K11 MAP3K14 MAP3K19 MAP3K2 MAP3K20 MAP3K21 MAP4K3 MAP7D2 MARCO MARVELD3 MAST1 MAST4 MATK MC1R MCCC1 MCEE MCOLN1 MDM4 MDN1 ME1 MED12 MED13 MED16 MED19 MED24 MED28 MEF2A MEF2D MEI1 MEIS2 MERTK METTL8 MFSD2A MGA MGAT4C MGAT5B MGME1 MICAL1 MICAL3 MICALL1 MIDEAS MINAR1 MKI67 MLH1 MLLT3 MLXIPL MME MMP16 MMP9 MOCOS MON1A MORC3 MOSPD2 MOV10 MPDZ MPPED1 MPRIP MPZL3 MREG MRGPRE MRGPRX1 MROH5 MROH8 MRPL11 MRPL2 MRPL37 MRPL44 MRPL45 MRPS16 MRPS27 MRTO4 MSN MSRB2 MT-ATP6 MT-CO1 MT-CO2 MT-CO3 MT-CYB MT-ND1 MT-ND4 MT-ND4L MT-ND5 MT-ND6 MTERF2 MTFMT MTG2 MTHFD1 MTHFD2 MTM1 MTR MTRR MTUS1 MTUS2 MUC16 MUC2 MUC4 MUC5B MUC6 MUC7 MUCL1 MVD MVP MXD3 MYBBP1A MYCBP2 MYEOV MYH14 MYH15 MYH2 MYH7B MYH9 MYO15A MYO18A MYO1A MYO1C MYO5B MYO5C MYO7A MYO9A MYOM1 MYOT MYPN MYRIP N4BP2 NAA35 NAB1 NACA NACAD NAP1L1 NAV1 NAV2 NAV3 NBEA NBEAL1 NBN NBPF1 NBPF10 NBPF8 NBPF9 NCAPG2 NCK2 NCOA6 NCOR1 NCOR2 NDEL1 NDN NDRG3 NDUFA13 NDUFB10 NDUFV1 NEB NEIL3 NEK6 NELL1 NELL2 NES NET1 NEURL4 NEUROD1 NF2 NFE2L1 NFE2L2 NFE2L3 NFKBIE NFKBIZ NGEF NHLRC1 NHLRC2 NID1 NID2 NIPAL1 NIPBL NISCH NKD2 NKX2-2 NLGN1 NLRP11 NLRP5 NLRP7 NLRP8 NLRX1 NNT NOA1 NOD2 NOL12 NOL4 NOM1 NONO NOS3 NOTCH1 NOTCH4 NOX4 NOXO1 NPBWR2 NPEPPS NPFFR1 NPIPB11 NPIPB6 NPIPB7 NPLOC4 NPM3 NPR2 NPTN NR1I3 NR2C1 NRAS NRG2 NRIP1 NRIP3 NRK NRROS NSD1 NSD3 NT5C1B NT5DC2 NTF3 NTRK3 NUB1 NUDT10 NUDT22 NUMBL NUP210 NUP98 NVL NXPE3 NXPH4 NYAP2 OBSCN OC90 OCRL ODAD2 ODAD4 ODF1 ODF2 OGA OGDHL OGFOD1 OLFM2 OLFM3 ONECUT2 OPRD1 OR10A5 OR10G3 OR10H1 OR10H4 OR10X1 OR11H1 OR1D5 OR1S1 OR2A12 OR2D3 OR2J3 OR2L13 OR2L2 OR2T12 OR4Q3 OR51A4 OR51G2 OR51I1 OR51S1 OR52I1 OR5D16 OR5H1 OR5H14 OR5L2 OR5M11 OR6B3 OR6C3 OR6P1 OR6T1 OR6V1 OR7C1 OR8B3 OR9I1 ORAI1 ORM1 OSGIN1 OTOF OTOP1 OTUD5 OTX2 OVCH1 OVCH2 P4HA2 PABPN1L PACS1 PADI6 PAFAH1B1 PAFAH1B2 PAGE2B PAIP2 PALLD PANX1 PAOX PAPPA2 PAQR9 PARD3 PARP10 PARP12 PASK PATJ PAX3 PAX6 PAX8 PBRM1 PCARE PCDH10 PCDH11X PCDH7 PCDHA11 PCDHA4 PCDHA5 PCDHA9 PCDHAC2 PCDHB7 PCDHGA3 PCDHGA4 PCDHGA6 PCDHGA9 PCDHGB1 PCF11 PCGF5 PCLO PCM1 PCNT PCNX2 PCSK1 PCSK2 PCSK4 PCSK6 PDCD2L PDCD6IP PDCL PDE3B PDE4A PDE4B PDE4DIP PDE9A PDGFRB PDGFRL PDIA2 PDIK1L PDP1 PDP2 PEAK1 PEPD PER1 PEX1 PEX11B PF4V1 PFKL PFKM PFKP PGBD1 PGBD2 PGC PHC3 PHF20L1 PHF3 PHIP PHKA1 PHKA2 PHLDB1 PHLDB2 PHLPP1 PHYH PHYHIP PI15 PICK1 PIEZO2 PIGS PIH1D2 PIK3CA PIK3CB PIK3R1 PIK3R4 PIK3R6 PIKFYVE PIMREG PINX1 PIP5KL1 PIWIL2 PJA1 PJA2 PJVK PKD1L2 PKHD1 PKHD1L1 PKP1 PLA2G4C PLA2G4D PLA2G4E PLCB1 PLCG1 PLCL1 PLD1 PLEC PLEKHA6 PLEKHG4 PLEKHH3 PLGLB2 PLIN4 PLK3 PLOD1 PLPP1 PLRG1 PLXNA2 PLXNA3 PLXNA4 PLXNB2 PLXNB3 PMFBP1 PMS2 PNCK PNLDC1 PNLIPRP2 PNPLA4 POC1B POC1B-GALNT4 PODN PODXL POLA1 POLA2 POLE POLR3C POLR3E POM121 POR POTEC POTEG PPA1 PPCS PPFIBP2 PPL PPM1H PPM1J PPP1CB PPP1R16A PPP1R1A PPP1R3C PPP3CB PPP4R1 PPP5C PPP6C PRAMEF12 PRB2 PRDM1 PRDM13 PRDM15 PRDM2 PRDM4 PRDM6 PRDM9 PRDX1 PRELID3B PREX2 PRG4 PRH2 PRICKLE3 PRICKLE4 PRKAA2 PRKAB2 PRKCD PRKCQ PRKDC PRKG1 PRMT3 PRMT7 PRPF39 PRPF40A PRR11 PRR22 PRR23E PRRC2C PRSS12 PRSS33 PSD3 PSEN2 PSG5 PSG8 PSIP1 PSMA5 PSMC1 PSMD9 PSMG1 PSPC1 PTCD2 PTCH1 PTDSS2 PTEN PTGER2 PTGER3 PTGER4 PTH1R PTH2 PTK2 PTPN14 PTPN18 PTPN21 PTPN3 PTPN4 PTPRA PTPRC PTPRF PTPRG PTPRK PUM1 PUM2 PVR PXDN PXDNL PXMP4 PYGM PYURF QPRT R3HDM2 RAB11B RAB19 RAB27B RAB3B RAB3GAP2 RAB6A RABEP2 RABGAP1 RABL6 RAD17 RAD50 RADX RALGAPA1 RALGAPB RALGPS2 RAMP3 RAN RANBP2 RAPGEF2 RAPGEF3 RAPSN RARA RARG RASA1 RB1CC1 RBBP8NL RBFA RBM15B RBM25 RBM27 RBM4 RBMX RBMXL3 RCL1 RD3 RDH12 RDX RECK RECQL4 REG3G REL RELB RERE RET REV3L RFC2 RFC3 RFESD RFWD3 RGPD1 RGPD8 RGS20 RGS3 RHAG RHOBTB1 RHOBTB3 RHPN1 RIMBP3 RIMS2 RIN2 RIOK2 RIPK2 RIPK4 RIT1 RNF103 RNF112 RNF146 RNF19B RNF208 RNF213 RNF220 RNFT2 RNPC3 RNPS1 ROBO4 ROCK1 ROMO1 ROR1 ROR2 ROS1 RP1 RPL36A RPRD2 RPS12 RPS24 RPS3 RPS6KA3 RPTN RPTOR RREB1 RSAD1 RSPH10B RTBDN RTL3 RTL8C RTN1 RTP4 RTTN RUBCN RUFY1 RUMY1 RUNDC3A RUSC2 RUVBL2 RXRB RYR1 RYR2 RYR3 S1PR5 SACK1H SAE1 SAGE1 SALL1 SAMD4A SAP18 SAP30L SASS6 SATB1 SAV1 SCAI SCARA5 SCFD1 SCG5 SCLY SCN2A SCN3B SCN4A SCN7A SCN8A SCNN1A SCRIB SCUBE1 SCUBE2 SCUBE3 SDCCAG8 SDK2 SDR16C5 SEC14L1 SEC14L4 SEC22B SEC31A SEC63 SELENBP1 SELENOH SELENOT SELL SEMA4C SEMA4G SEMA5A SEMA6A SEMA6C SEMA6D SENP2 SENP5 SERPINE2 SERTAD1 SETD1B SETD2 SETX SF3A3 SF3B1 SF3B2 SGCA SGCD SH3BP1 SH3GL1 SH3GLB1 SH3PXD2A SHANK2 SHBG SHF SHLD2 SI SIGLEC10 SIGLEC16 SIGLEC9 SIK1 SIPA1 SIPA1L3 SIRPD SIT1 SKA2 SKA3 SKIC8 SKIDA1 SKP2 SLC10A7 SLC12A1 SLC12A6 SLC12A7 SLC12A8 SLC16A10 SLC17A3 SLC17A6 SLC1A6 SLC22A10 SLC22A5 SLC23A2 SLC25A12 SLC25A16 SLC25A27 SLC25A32 SLC25A33 SLC25A6 SLC26A7 SLC27A5 SLC2A2 SLC30A1 SLC32A1 SLC37A1 SLC39A4 SLC3A2 SLC43A3 SLC47A2 SLC4A10 SLC4A11 SLC5A1 SLC5A10 SLC5A9 SLC6A18 SLC7A2 SLC7A3 SLC8A2 SLC8A3 SLC9A3 SLC9A9 SLC9B1 SLC9C1 SLCO3A1 SLCO4C1 SLFN12 SLIT2 SLITRK2 SLX4 SMAD5 SMARCA4 SMARCA5 SMARCAL1 SMARCC2 SMARCD1 SMC1B SMC3 SMG1 SMG6 SMG7 SMG8 SMIM19 SMIM26 SMIM3 SMPD3 SMURF1 SMYD2 SNAPC4 SNCAIP SND1 SNED1 SNPH SNRNP200 SNX14 SNX21 SNX30 SNX5 SOAT1 SOBP SOCS4 SORBS1 SORCS3 SOX2 SOX3 SOX5 SP140L SP4 SPAG4 SPATA1 SPATA20 SPATA31D1 SPATA31G1 SPATA4 SPATA9 SPATS2 SPATS2L SPEG SPEN SPHK2 SPI1 SPINK5 SPMIP8 SPNS1 SPON1 SPPL2C SPRED1 SPRING1 SPRY4 SPTA1 SPTBN1 SPTBN2 SPTBN5 SPTY2D1 SQOR SRBD1 SRCAP SRD5A2 SREBF1 SREK1IP1 SRFBP1 SRGAP1 SRP54 SRPX2 SRSF1 SRSF8 SSBP2 SSRP1 SSTR4 ST3GAL3 ST6GAL1 ST6GALNAC3 ST7L STAB2 STAG1 STAG2 STAP2 STARD5 STAT1 STAT2 STIL STK11 STK11IP STK32C STK39 STK40 STON1-GTF2A1L STOX1 STPG1 STRN STS STX3 STXBP2 SUCO SUGT1 SULT4A1 SUPT20H SUPT6H SUSD6 SVEP1 SVOPL SYCP2 SYCP2L SYDE2 SYNCRIP SYNE1 SYNE2 SYNJ1 SYNJ2BP SYT1 TACC3 TAF1D TAF2 TANC1 TAP1 TAS1R2 TAS2R3 TAS2R31 TAS2R41 TAS2R9 TASOR2 TBATA TBC1D10B TBC1D9 TBCCD1 TBCE TBCEL TBKBP1 TBR1 TBX3 TBXT TCEAL2 TCERG1 TCF20 TCF7L2 TCP11L1 TDO2 TDRD12 TDRD9 TECPR1 TECPR2 TEDC2 TENM1 TENM2 TENM4 TENT5A TET3 TEX14 TEX2 TFAP2D TGFBR2 TGFBRAP1 TGIF1 TGM1 THAP11 THAP4 THAP5 THAP9 THOC5 THPO THRAP3 THSD7A THSD7B TICAM1 TIE1 TIGD3 TIGIT TIMELESS TIMM23 TIMM50 TIMMDC1 TK2 TLE4 TLK2 TLN1 TLR1 TLR3 TM9SF3 TMC4 TMCC1 TMCO1 TMED8 TMEM11 TMEM116 TMEM120A TMEM128 TMEM132C TMEM132D TMEM132E TMEM147 TMEM150C TMEM184A TMEM198 TMEM245 TMEM260 TMEM273 TMEM39B TMEM87A TMIGD1 TMPRSS11A TMPRSS11B TMTC2 TMTC4 TMUB1 TNFRSF10C TNFRSF10D TNIK TNK2 TNNI3K TNRC18 TNRC6A TOGARAM2 TOM1 TOP2A TOP3B TOR4A TOX3 TP53 TP53BP1 TPCN1 TPP1 TPR TPRN TPTE TRAF4 TRAM1 TRAP1 TRAPPC9 TRAT1 TRHDE TRHR TRIM33 TRIM36 TRIM39 TRIM55 TRIM67 TRIM68 TRIM77 TRIO TRIP11 TRIP12 TRMT5 TRNP1 TRPC4 TRPC4AP TRPC5 TRPC6 TRPM6 TRPS1 TRUB1 TSC1 TSPAN12 TSPAN18 TSPEAR TSSC4 TTC12 TTC27 TTC28 TTC3 TTC39A TTC39C TTC6 TTC8 TTL TTLL4 TTLL9 TTN TTR TUBA3C TUBA3D TUBB TUBB2A TUBD1 TUBGCP3 TUFT1 TULP1 TVP23B TVP23C TXK TXNDC16 TXNDC2 TYK2 TYMP TYRP1 TYW1B U2AF1L4 UBAP2 UBASH3A UBE2F UBE2L6 UBE3A UBE4B UBFD1 UBN1 UBN2 UBQLNL UBR1 UBR2 UBR3 UBR5 UBTF UBXN4 UBXN8 UCKL1 UFD1 UGGT1 UGT2B15 UGT2B17 UGT3A1 UHMK1 UNC13C UNC5D UNC79 UNC80 UNC93A UNC93B1 UPK3A UPP2 UPRT URI1 UROC1 UROD USH2A USP12 USP2 USP21 USP28 USP29 USP34 USP47 USP48 USP9X USPL1 UTP14C UTP15 UTP20 UTRN VAMP5 VANGL1 VAPB VAV3 VENTX VEZF1 VGLL4 VIRMA VNN1 VPS26B VPS33B VPS41 VPS51 VPS52 VPS54 VWA5B1 VWA8 VWF WAPL WBP2 WBP4 WDFY1 WDFY3 WDFY4 WDR13 WDR25 WDR33 WDR44 WDR55 WDR81 WEE2 WFDC11 WFIKKN2 WIZ WNK1 WNK4 WNT10B WNT3A WRAP53 WTIP WWP1 WWP2 XIRP2 XKR3 XKR4 XPNPEP1 XPNPEP2 XYLB YAP1 YEATS2 YPEL2 ZAR1 ZBBX ZBED4 ZBTB11 ZBTB16 ZBTB21 ZBTB24 ZBTB38 ZBTB4 ZBTB49 ZC3H11A ZC3H12D ZC3H15 ZC3H6 ZC3H7A ZC3H7B ZC3HAV1 ZCCHC4 ZCCHC8 ZCWPW1 ZDHHC11 ZDHHC17 ZDHHC21 ZEB1 ZFAND2A ZFAND2B ZFAND6 ZFC3H1 ZFHX3 ZFP2 ZFP28 ZFP62 ZFP64 ZFP92 ZFR ZFYVE26 ZFYVE9 ZHX2 ZHX3 ZIC3 ZIC5 ZKSCAN4 ZMPSTE24 ZMYM4 ZNF100 ZNF107 ZNF112 ZNF12 ZNF134 ZNF136 ZNF14 ZNF157 ZNF177 ZNF18 ZNF181 ZNF184 ZNF185 ZNF208 ZNF219 ZNF233 ZNF234 ZNF250 ZNF268 ZNF281 ZNF345 ZNF354A ZNF354B ZNF354C ZNF385A ZNF407 ZNF410 ZNF423 ZNF431 ZNF449 ZNF45 ZNF467 ZNF469 ZNF500 ZNF503 ZNF512B ZNF513 ZNF521 ZNF529 ZNF534 ZNF536 ZNF547 ZNF569 ZNF583 ZNF598 ZNF606 ZNF609 ZNF610 ZNF627 ZNF630 ZNF649 ZNF653 ZNF683 ZNF69 ZNF691 ZNF699 ZNF703 ZNF718 ZNF721 ZNF727 ZNF728 ZNF730 ZNF736 ZNF74 ZNF770 ZNF786 ZNF792 ZNF804A ZNF821 ZNF831 ZNF837 ZNF839 ZNF850 ZNF91 ZNF98 ZNF99 ZNRF3 ZP4 ZPBP2 ZSCAN1 ZSCAN10 ZSCAN16 ZSCAN18 ZSCAN32 ZSWIM3 ZSWIM9 ZUP1 ZYX ZZZ3
Column: oncotarget-08-624-s002.xlsx-CHOL-Gene_symbol
Caption: each cancer type, we ranked the affected genes in decreasing order of mutation rate (**Supplementary Table S1**)

Genes (1765): AADACL4 ABCA12 ABCA3 ABCA6 ABCA9 ABCD1 ABHD17A ABHD2 ABHD8 ACAN ACD ACOT2 ACP2 ACSL1 ACSM4 ACTB ACTRT2 ACVRL1 ADAD2 ADAM21 ADAMTS1 ADAMTS12 ADAMTS18 ADAMTS4 ADAMTS7 ADAMTSL1 ADAMTSL4 ADCK5 ADCY5 ADCY9 ADCYAP1 ADD1 ADGRA2 ADGRG4 ADGRL3 ADGRL4 ADIPOR1 ADPRHL1 AGAP1 AGAP2 AGGF1 AGRN AHCTF1 AHI1 AHNAK2 AIRE AKAP13 AKAP9 AKR7L ALDH1A3 ALDH2 ALDH3B2 ALDH9A1 ALG1 ALG9 ALKBH7 ALOX15 ALOX15B ALPI ALPL AMER3 AMPD1 AMZ1 ANAPC1 ANGPT4 ANK2 ANKAR ANKK1 ANKRD27 ANKRD30B ANKRD30BL ANKRD36 ANKRD50 ANKRD6 ANO7 ANOS1 ANTXR2 ANXA2 AP2B1 AP3B2 AP3D1 AP3S1 APBA3 APC APEX2 APLF APMAP APOA4 AQP3 AQP7 ARAP1 ARAP3 ARFGEF3 ARHGAP11A ARHGAP17 ARHGAP21 ARHGAP4 ARHGDIA ARHGEF10L ARHGEF15 ARHGEF17 ARHGEF18 ARHGEF37 ARHGEF40 ARID1B ARMCX2 ARNT2 ARPC1B ARPC2 ARSB ARSF ARSJ ASB10 ASB11 ASB16 ASB6 ASCC3 ASGR2 ASIC1 ASIC2 ASPHD1 ASPM ASXL3 ATAD2 ATAD2B ATAD3A ATAD3B ATF6B ATF7IP ATG2A ATG9A ATOSA ATP10A ATP13A5 ATP1A2 ATP1B4 ATP2C2 ATP5MF-PTCD1 ATP7B ATXN1 B4GALNT2 B4GALNT4 B4GALT4 BAIAP2L2 BAP1 BAZ2A BBOX1 BCAS1 BCLAF1 BCOR BEST3 BHLHE22 BICC1 BICD1 BICDL2 BIRC6 BLOC1S6 BLTP1 BMP1 BMP2K BMS1 BNC1 BPI BRCA2 BRD1 BTBD6 BTBD7 BTNL3 BUB1 BZW2 C12orf71 C14orf39 C16orf82 C1QTNF8 C1orf94 C20orf96 C3 C4orf17 C6orf136 C6orf89 C8orf82 CA2 CACFD1 CACHD1 CACNA1B CACNA1C CACNA1D CACNA1H CACNA1I CACNA2D1 CADM3 CALD1 CAMSAP1 CAMTA1 CAND1 CAP2 CARMIL1 CASKIN1 CASKIN2 CASP14 CAT CBL CBX2 CBX5 CCAR2 CCDC126 CCDC180 CCDC33 CCDC66 CCDC8 CCDC88B CCDC89 CCER1 CCN4 CD109 CD163 CD163L1 CD276 CD4 CDC20B CDC27 CDC40 CDCP2 CDH18 CDH23 CDH24 CDH4 CDH5 CDH7 CDHR1 CDK11B CDK3 CDK5RAP3 CDON CEACAM20 CEL CELF5 CELSR2 CEMIP2 CENPE CENPF CENPU CEP192 CEP89 CEP95 CES1 CFAP251 CFAP43 CFAP52 CFAP61 CFAP70 CFP CGNL1 CHAT CHD5 CHEK2 CHIT1 CHML CHMP7 CHPF CHRDL2 CHRNB1 CHST12 CHST13 CHST15 CHST2 CHST4 CIITA CIROZ CLCA1 CLEC18A CLEC18C CLEC4M CLP1 CLPSL2 CLPX CMYA5 CNGA2 CNRIP1 CNST CNTN1 CNTN2 CNTN3 CNTN5 CNTNAP3B CNTNAP5 COA7 COA8 COBL COG1 COG2 COG3 COL12A1 COL14A1 COL18A1 COL22A1 COL25A1 COL2A1 COL4A1 COL4A2 COL5A1 COL6A6 COL9A1 COL9A2 CORO1C CPAMD8 CPEB1 CPEB3 CPNE6 CPVL CR1 CR1L CRABP1 CRACD CRACR2B CRAMP1 CRISPLD2 CROCC CRYBG2 CS CSF2RA CSF3 CSGALNACT2 CSMD1 CSMD2 CSMD3 CSN1S1 CSNK1A1L CSPG4 CTBP2 CTBS CTDSP1 CTTNBP2 CTTNBP2NL CTU2 CUBN CUEDC1 CUL7 CUX2 CWC25 CYB561 CYFIP2 CYP17A1 CYP1A1 CYP2A13 CYP2A6 CYP2A7 CYP2C8 CYP2D6 CYP2D7 CYP4F2 CYSLTR2 CYTH3 DAPK1 DCAF1 DCAF11 DCAF12 DCANP1 DCDC1 DCHS1 DCP1B DCPH1 DCPS DCTN1 DCX DDR2 DDX11 DDX51 DDX56 DEAF1 DENND3 DENND4B DENND6A DEPDC4 DEPDC5 DGKQ DHDH DHRS3 DHTKD1 DIDO1 DIPK2A DLL1 DLX2 DMBX1 DMXL1 DMXL2 DNAH1 DNAH17 DNAH2 DNAH7 DNAH8 DNAJB6 DNAJC1 DNAJC8 DND1 DNER DOCK10 DOCK3 DOP1A DPEP2 DPF3 DPP6 DPY19L2 DPYSL4 DR1 DRD5 DRG1 DROSHA DSC1 DSCAM DSCAML1 DSG1 DSTN DTNA DTX2 DUSP11 DVL2 DYNC1H1 DYNC1I2 DYNC2H1 DYNC2I2 DYSF E2F7 EDN1 EEF1A1 EEF1D EEF2KMT EFEMP2 EFHC1 EFNA4 EGF EHD1 EHD3 EID2 EID2B EIF1AX EIF1B EIF2AK2 EIF2B5 EIF5A ELAPOR2 ELMO2 ELMOD2 ELOVL2 EMC1 EMID1 EP300 EP400 EPG5 EPHB6 EPPK1 EPS8L2 ERAP2 ERBB4 ERC1 ERCC2 ERCC6L ERMARD ESPNL ESR1 ESRRA ESRRG ETS1 EVC EVC2 EVPL EWSR1 EXD1 EXD3 EXOC2 EXOC5 EXT1 EYA3 F12 F5 F7 FAAP20 FADS6 FAM110A FAM131C FAM13B FAM161A FAM171A1 FAM171B FAM187B FAM217A FAM47A FAM86B1 FANCA FANCD2 FANCL FANCM FASTKD3 FAT1 FAT2 FAT3 FAT4 FBN1 FBN3 FBXL17 FBXL18 FBXO3 FBXW10 FBXW7 FCGBP FCGR2A FCGRT FCRL1 FCSK FDX2 FGF18 FGFR2 FGFR4 FHOD3 FKBP9 FKTN FLNA FLNC FLRT1 FMC1-LUC7L2 FMN2 FMNL1 FMNL2 FMO2 FMO3 FNDC1 FOLH1 FOXD4 FOXF2 FOXO3 FPR2 FRAS1 FREM1 FRG1 FRG2B FRMPD1 FRMPD2 FRY FSHR FTCD FTHL17 FTSJ3 FUBP3 FUS FUT9 FUZ FXR2 GAA GAB1 GAB2 GAB3 GABBR2 GABRD GABRE GAL3ST4 GALNT2 GAP43 GARIN2 GAS2L1 GASK1B GATA5 GBA2 GDAP1L1 GFPT2 GFRA4 GGA2 GGN GGT1 GIGYF1 GIP GIT1 GJA1 GK3 GLA GLI2 GLIS3 GLP1R GMEB2 GNA11 GNAQ GNB1 GNB3 GOLGA3 GOLGA4 GOLGA6L10 GOLGA6L4 GP2 GP6 GPA33 GPAA1 GPAT2 GPATCH8 GPC1 GPC5 GPR101 GPR4 GPR68 GPR78 GPR87 GPRIN1 GREB1 GRHL2 GRHL3 GRIA1 GRID1 GRID2 GRIK3 GRIK4 GRIN2B GRIN3B GRK3 GRK6 GRM6 GSDME GSR GSTA4 GTF2E2 GTF3C3 GTSE1 H2AZ1 H2AZ2 HACL2 HAGHL HAPLN3 HASPIN HAT1 HCN4 HDAC5 HDLBP HECW1 HELZ2 HEPN1 HERC2 HFE HHAT HHEX HIRA HIVEP3 HK1 HLA-A HLA-B HLA-C HLA-DRB1 HLA-DRB5 HLA-G HLCS HMGXB4 HNRNPCL1 HNRNPL HOXA4 HOXB8 HRC HRCT1 HS6ST1 HSD17B1 HSD17B7 HSPG2 HTR1E HTR2B HTR3E HTRA1 HTT HUWE1 HYCC2 IER5 IFITM1 IFITM3 IFNLR1 IFRD2 IFT122 IGDCC3 IGF2BP3 IGFBP3 IGHMBP2 IGSF10 IGSF11 IGSF3 IL12RB2 IL17RD IL18R1 IL1R1 IL24 IL25 IL27 IMP4 ING3 INKA1 INPP5A INPP5E INPP5F INTS4 IQGAP2 IQGAP3 IQSEC3 IRAG1 IRAK3 ISG15 ITGA2 ITGA5 ITGAX ITGB8 ITPKB ITPR1 ITPR2 ITPRID2 IVD IVL IYD IZUMO2 JAK1 JAML JCAD JPH1 KANK3 KAT2A KAT6A KATNB1 KCNA5 KCNC1 KCNH5 KCNJ16 KCNK13 KCNK6 KCNMA1 KCNT1 KCNU1 KCNV1 KCNV2 KCTD19 KDM3B KDM5B KDM6A KIAA0586 KIAA1217 KIAA1549 KIAA1755 KIAA1958 KIF13B KIF26A KIF4B KIR2DL1 KIR3DL2 KIRREL1 KL KLC3 KLHDC7B KLHDC9 KLHL26 KLHL31 KLHL41 KMT2C KMT5A KNDC1 KPNA2 KRCC1 KRR1 KRT14 KRT18 KRT2 KRT31 KRT32 KRT38 KRT6A KRT6B KRT72 KRT79 KRT8 KRT81 KRT83 KRT86 KRTAP1-5 KRTAP10-5 KRTAP4-11 KRTAP4-3 KRTAP4-4 KRTAP4-6 KRTAP4-8 KRTAP4-9 KRTAP5-1 KRTAP5-3 KRTAP5-4 KRTAP5-5 KRTAP9-2 KRTAP9-3 KRTAP9-4 KRTAP9-8 KTN1 L2HGDH L3MBTL2 LAMA1 LAMA2 LAMA3 LAMA5 LAMB2 LAPTM5 LARP1 LCE3D LCE4A LCN12 LENG9 LEPROT LGI4 LIFR LIG1 LILRA1 LILRA2 LILRA3 LILRB3 LIPI LLGL2 LMO3 LMOD3 LMTK1 LONRF3 LPCAT1 LRFN1 LRFN3 LRIF1 LRP1B LRP2 LRP2BP LRPPRC LRRC15 LRRC30 LRRC42 LRRC49 LRRC4B LRRC66 LRRC8A LRRIQ3 LRRN3 LRRTM3 LSM1 LVRN LY6G6C LYST LYZL2 LZTS3 M1AP MAB21L4 MACF1 MADCAM1 MAGEC3 MAGED1 MAGI1 MAML3 MAN1A1 MAN2A1 MAN2B1 MAOB MAP2K2 MAP2K3 MAP3K19 MAP3K5 MAP7D2 MAPK12 MAPK13 MAPK8IP3 MAPKAPK2 MAPKBP1 MARF1 MAT1A MATK MATN4 MBD3L3 MBP MBTPS2 MC2R MCC MCEE MCHR2 MCM5 MCRS1 MEAK7 MED12 MED25 MED9 MEF2A MEFV MEGF8 MEN1 MERTK MESP2 MEST METTL25B METTL2B MGAT4B MICALL2 MICU1 MINAR1 MINK1 MLC1 MLLT3 MLNR MLST8 MMP20 MMS22L MN1 MORC2 MORC3 MPP3 MROH1 MROH6 MRPL4 MRPS24 MRPS30 MRPS35 MS4A15 MS4A8 MSLN MSRB3 MSS51 MST1 MTCL2 MTHFD1L MTMR14 MTNAP1 MTOR MTR MUC16 MUC17 MUC2 MUC4 MUC5B MUC7 MUCL3 MUSK MYBPC2 MYBPC3 MYCBPAP MYF6 MYH11 MYH14 MYH2 MYH6 MYH7 MYH8 MYH9 MYO15A MYO18B MYO3B MYO5B MYO7A MYO7B MYOF MYT1 N4BP2 NAA38 NACA2 NASP NBEAL2 NBN NBPF10 NBPF3 NCAM1 NCAPD2 NCF2 NCKAP5L NCOA2 NCOA3 NCOA6 NCOR1 NCOR2 NCR3 NDN NDUFA5 NDUFAF6 NDUFV2 NEB NECAP1 NEDD4 NEDD9 NES NFATC2 NFE2L2 NFIC NFX1 NGFR NGRN NHS NIBAN2 NIBAN3 NIN NLRP11 NLRP14 NLRP2 NLRP3 NLRP4 NME7 NMRK2 NOBOX NOD2 NOMO1 NOP10 NOP14 NOS1AP NOTCH2 NOTCH3 NOXA1 NPAS1 NPEPL1 NPEPPS NPHP3 NPHP4 NPR1 NR1H2 NR3C1 NRCAM NREP NRXN1 NSD1 NUFIP1 NUFIP2 NUP210 NUP62 NUSAP1 NXPH3 NYAP2 NYX OBSL1 OCLN ODAD1 ODAD2 ODC1 OGFR OGN OIP5 OLFM4 OPLAH OR10G4 OR10G8 OR10G9 OR10H1 OR1M1 OR2A14 OR2B2 OR2B3 OR2D3 OR2J3 OR2L2 OR2L3 OR2L8 OR2T4 OR2T8 OR4E2 OR4K1 OR51A2 OR51B6 OR51L1 OR52E8 OR5AC2 OR5B21 OR5C1 OR5L2 OR6C65 OR6K3 OR7A5 OR7D4 OR8A1 OR8H2 OR8I2 OR8U1 OR9A4 OSBPL2 OSM OVCH1 P2RX1 P2RX2 P2RX4 P2RX7 P2RY2 PABPC1 PADI2 PAG1 PAGR1 PAK2 PALM2AKAP2 PANK3 PANK4 PAPPA PAPPA2 PAQR8 PARP4 PARPBP PAX7 PAXBP1 PCARE PCCA PCDH10 PCDH19 PCDH9 PCDHA10 PCDHA2 PCDHA3 PCDHA7 PCDHA9 PCDHB10 PCDHB12 PCDHB16 PCDHB7 PCDHB8 PCDHGA2 PCDHGA6 PCDHGB4 PCGF6 PCK2 PCLO PCMTD1 PCNT PCNX3 PCSK4 PCSK7 PDCL3 PDE1B PDE4D PDE4DIP PDE6B PDE8B PDGFRA PDIA5 PDLIM7 PDPR PDS5B PDXDC1 PDZD2 PEAR1 PEMT PER1 PGBD1 PGR PHACTR4 PHF19 PHLDB1 PI4K2A PIGN PIGR PIGU PIP4K2A PITPNM2 PITRM1 PKD1 PKD1L1 PKD1L2 PKHD1 PKHD1L1 PLA2G4D PLA2G6 PLAAT5 PLCB2 PLCB3 PLCB4 PLCD4 PLCE1 PLCL1 PLD2 PLD5 PLEC PLEK2 PLEKHA6 PLEKHF2 PLEKHG4 PLEKHG4B PLEKHM3 PLIN4 PLSCR5 PLXNA4 PMPCA PNLIP PNPLA7 POFUT1 POFUT3 POLD1 POLK POLR1B POLR2M POLR3A POTEE PPA1 PPARA PPEF1 PPFIA1 PPFIBP2 PPID PPL PPM1L PPP1R12C PPP1R15A PPP1R18 PPP1R3B PPP2R1A PPP2R1B PPP2R2A PPP2R5D PPP4R1 PPP6R2 PRAG1 PRB3 PRB4 PRDM11 PRDM2 PRDM5 PRDM9 PRELID3B PREX2 PRG4 PRKCB PRKD1 PRKG1 PRKRA PRLHR PROSER1 PRPF8 PRR14 PRR18 PRR19 PRR21 PRR35 PRRC2A PRRG4 PRSS1 PRSS16 PRSS33 PSAP PSD4 PSG1 PSG4 PSG6 PSMB11 PSME4 PSMF1 PSPH PTBP2 PTCH2 PTGER1 PTGER2 PTK7 PTPMT1 PTPN11 PTPN21 PTPN23 PTPRB PTPRD PTPRG PTPRU PUS3 PVRIG PXN PYCR2 PYROXD2 QKI QTMAN RAB11FIP5 RAB2B RAB33A RAB38 RABL6 RAC2 RAC3 RAD23B RADIL RAI1 RAI14 RANBP2 RANBP3L RAP1GAP2 RARG RASA2 RASGEF1C RASGRF2 RASL12 RAX RBL1 RBM12 RBM22 RBM27 RDH13 REC8 RECQL5 RELN RENBP RERE RESF1 RET RFPL1 RFPL3 RGL3 RGMA RGPD3 RGPD8 RGS11 RGS12 RHBDL3 RHPN2 RILPL1 RIPK1 RNASEH2A RND2 RNF113B RNF145 RNF167 RNF213 RNF25 RNF43 RNPEPL1 ROBO1 ROCK1 ROR2 ROS1 RP1L1 RPL11 RPL19 RPL36AL RPP38 RPS10 RPS12 RPS18 RPS25 RPS6KA2 RPS6KA6 RPS6KB2 RPS6KC1 RPSA2 RRBP1 RREB1 RSPH14 RSPH4A RTCA RTL5 RTRAF RUFY2 RUNDC1 RUNX1 RUNX2 RYR1 RYR2 RYR3 S1PR4 S1PR5 SAAL1 SALL1 SALL3 SAMD15 SAP130 SAP18 SAP30BP SBF1 SBSPON SCAMP5 SCARB1 SCN11A SCN2A SCN4A SCN9A SCNN1D SDC4 SDHA SDHD SEC14L1 SEC14L5 SEC16A SEC23IP SEC31B SEL1L3 SELE SEMA4A SEMA5A SERPINA3 SERPINA9 SERPINB4 SERPIND1 SERTM1 SETD2 SETX SEZ6L2 SF3B1 SGSM1 SH2D2A SH2D4B SHF SHKBP1 SHPK SHROOM1 SHROOM2 SIGLEC1 SIGLEC16 SIGLEC5 SIK3 SIM2 SIPA1L3 SIRPB1 SKA3 SKIC3 SKOR1 SLC12A5 SLC12A7 SLC12A9 SLC13A1 SLC13A5 SLC16A2 SLC18B1 SLC1A6 SLC22A14 SLC22A5 SLC23A3 SLC24A1 SLC25A12 SLC25A18 SLC25A28 SLC25A29 SLC26A1 SLC26A9 SLC27A6 SLC28A3 SLC2A8 SLC30A1 SLC35E2B SLC35G5 SLC35G6 SLC39A7 SLC40A1 SLC45A4 SLC4A1 SLC4A2 SLC5A10 SLC5A12 SLC60A2 SLC6A12 SLC6A13 SLC6A9 SLC7A2 SLC9A3 SLCO2B1 SLCO3A1 SLFN11 SLIT2 SLIT3 SLITRK3 SMARCA4 SMARCAD1 SMC1A SMCR8 SMPD3 SMPD4 SNAP91 SNAPC4 SNRNP25 SNTG2 SNTN SNX18 SNX20 SNX4 SOCS7 SORL1 SOST SOX14 SPAG16 SPAG5 SPARCL1 SPATA31C2 SPATA31E1 SPATA31H1 SPATA7 SPCS1 SPDL1 SPECC1 SPEG SPG7 SPHKAP SPRR3 SPRY2 SPTA1 SPTBN4 SQSTM1 SRA1 SRP72 SRRM2 SRSF2 SRSF4 SSH1 SSX5 ST3GAL3 ST6GALNAC5 ST8SIA3 STAG1 STIP1 STK11IP STK33 STK39 STK4 STON1 STRIP2 STRN STYXL1 SULF2 SULT2B1 SUN5 SVEP1 SVIL SYBU SYNE1 SYNE2 SYNJ2BP-COX16 SYT11 SYTL3 SZT2 TADA3 TAF1C TANC2 TAS1R2 TAS2R19 TAS2R43 TBC1D10A TBCD TBL2 TBP TBX5 TBX6 TCERG1 TCHH TCIRG1 TDG TECTA TEKT4 TET3 TF TFAP2A TFAP2B TFDP3 TFEB TGM4 TH THAP11 THBS1 THBS2 THBS3 THOC2 THSD1 THSD4 TIGD5 TKFC TLE3 TLE5 TLN2 TMC2 TMCC1 TMEM109 TMEM132A TMEM179B TMEM184A TMEM245 TMEM35A TMEM39A TMEM44 TMEM45B TMEM63A TMEM63B TMEM8B TMOD2 TMPRSS2 TMTC1 TMTC3 TNFAIP2 TNFRSF11B TNFRSF1A TNFRSF6B TNFRSF8 TNFSF14 TNIP1 TNIP2 TNNT3 TNPO1 TNS2 TNS3 TNS4 TOP3A TOX3 TP53INP1 TP63 TPCN1 TPO TPPP TPPP2 TPSAB1 TPSD1 TPTE2 TRAF2 TRAM1 TRAPPC5 TRERF1 TRIM15 TRIM29 TRIM4 TRIM48 TRIM49C TRIM56 TRIM62 TRIM65 TRIM68 TRIML1 TRIOBP TRPM2 TRPM5 TRPM6 TRPM7 TRPV2 TRUB2 TSC22D1 TSC22D3 TSEN54 TSNARE1 TSPO TSPOAP1 TTBK1 TTC8 TTF1 TTLL13 TTLL4 TTN TUBB8 TWF2 TXN2 TXNDC2 TYRO3 TYRP1 U2AF1 UBA6 UBE2J2 UBE2N UBR2 UBR5 UBXN11 UGT1A8 ULK1 ULK3 UMOD UMODL1 UNC5C UNC5CL UNK UPK1A UPK2 UQCC3 URAD USF3 USP13 USP15 USP34 USP35 USP42 USP43 UTP14C UTRN VAMP8 VASH2 VAV3 VENTX VN1R4 VPREB3 VPS35L VWA2 VWA5A VWA7 VWF WASHC2A WASHC2C WASHC5 WDHD1 WDR25 WDR27 WDR41 WDR47 WDR59 WDR7 WDR90 WFIKKN2 WNT2 WNT3 WTIP WWC2 XKR4 XRCC3 XYLT2 YAP1 YBEY YBX1 YPEL1 YY1 ZBTB21 ZBTB7A ZBTB7B ZBTB8A ZC3H11D ZC3H13 ZC3H7A ZCCHC2 ZDHHC11 ZDHHC23 ZDHHC5 ZFC3H1 ZFHX3 ZFP1 ZFP57 ZFTRAF1 ZFYVE19 ZHX3 ZMAT5 ZNF157 ZNF180 ZNF182 ZNF195 ZNF197 ZNF20 ZNF211 ZNF229 ZNF281 ZNF285 ZNF286A ZNF304 ZNF324 ZNF341 ZNF354C ZNF366 ZNF367 ZNF384 ZNF419 ZNF423 ZNF425 ZNF442 ZNF446 ZNF462 ZNF473 ZNF484 ZNF493 ZNF511 ZNF518B ZNF521 ZNF527 ZNF532 ZNF540 ZNF546 ZNF555 ZNF560 ZNF589 ZNF599 ZNF629 ZNF680 ZNF681 ZNF682 ZNF705A ZNF709 ZNF717 ZNF775 ZNF799 ZNF814 ZNF836 ZNF844 ZNF845 ZNF880 ZNF93 ZNF99 ZSCAN1 ZSCAN16 ZSCAN20 ZSCAN5B ZSWIM1
Column: oncotarget-08-624-s002.xlsx-UVM-Gene_symbol
Caption: each cancer type, we ranked the affected genes in decreasing order of mutation rate (**Supplementary Table S1**)

Paper: PMC5352183 (part 2 of 2)
